Gene lists read by software from the paper's tables and supplementary files (Rummagene). Names were converted to human gene symbols, whatever the organism studied; row order is not kept.

Genes (1709): ABCA2, ABCB1, ABCB4, ABCC3, ABCD2, ABHD17A, ABI3, ABLIM1, ABLIM3, ABO, ACOT4, ACP3, ACRBP, ACSBG1, ACSF2, ACSL6, ACTN1, ADAM12, ADAM15, ADAM19, ADAM23, ADAM28, ADAM9, ADAMTS1, ADAMTS10, ADAMTS4, ADAMTSL4, ADAP2, ADGRE1, ADGRE2, ADGRE3, ADGRG1, ADGRG5, ADM, ADRA2A, ADRB2, ADTRP, AFAP1L2, AFF3, AGAP1, AGBL3, AGK, AHDC1, AIF1, AIM2, AIRE, AJM1, AK5, AKAP19, AKAP5, AKR1C3, AKTIP, ALCAM, ALDH1A1, ALDH2, ALDH3B1, ALKAL2, ALOX12, ALOX5, ALS2CL, AMOT, ANK3, ANKRD33B, ANKRD37, ANKRD55, ANKRD65, ANKRD9, ANO9, ANPEP, ANXA1, ANXA2, ANXA3, AOAH, AP3M2, APBA2, APBB1, APLP2, APMAP, APOBEC3A, APOBEC3G, APOBEC3H, APOC1, AQP10, AQP3, AQP9, ARAP3, ARG2, ARHGAP18, ARHGAP24, ARHGAP31, ARHGAP6, ARHGEF10L, ARHGEF11, ARHGEF39, ARID3A, ARK2C, ARL11, ARMC3, ARPC5L, ARPIN, ARVCF, ASCL2, ASGR1, ASGR2, ASRGL1, ATF7IP2, ATG9B, ATP1B1, ATP8B2, ATP8B4, ATP9A, AUTS2, AVPR1A, AXIN2, AXL, B3GALT2, B3GAT1, B3GNT7, B3GNT9, BAALC, BACE2, BACH2, BAG3, BAIAP3, BANK1, BASP1, BATF3, BCL11A, BCL11B, BCL7A, BEND2, BEND5, BEX3, BFSP1, BICDL1, BIRC3, BLK, BLNK, BMP6, BNC2, BOK, BPI, BRI3, BST1, BTK, BTLA, BTNL9, C10orf95, C12orf42, C17orf58, C19orf33, C19orf38, C1QA, C1QB, C1orf198, C1orf21, C20orf204, C2CD4D, C5AR1, C5AR2, CA2, CA6, CABP5, CACNA1I, CACNA2D2, CACNA2D3, CALCRL, CALD1, CALHM6, CALML4, CAMK1, CAMK4, CAMKK2, CAPG, CAPN12, CAPN5, CARD11, CARD9, CARMIL2, CATSPER1, CAV2, CAVIN2, CAVIN3, CBFA2T3, CCDC102A, CCDC152, CCDC170, CCDC191, CCDC28B, CCDC50, CCDC88A, CCL20, CCL3, CCL3L3, CCL4, CCL4L2, CCL5, CCNF, CCNJL, CCR1, CCR10, CCR2, CCR4, CCR5, CCR6, CCR7, CCSER1, CD101, CD14, CD160, CD163, CD180, CD19, CD1A, CD1C, CD1D, CD1E, CD2, CD200, CD200R1, CD207, CD22, CD226, CD24, CD244, CD247, CD248, CD27, CD28, CD300A, CD300C, CD300E, CD300LB, CD300LF, CD302, CD320, CD33, CD34, CD36, CD38, CD3D, CD3E, CD3G, CD4, CD40, CD40LG, CD5, CD6, CD68, CD69, CD7, CD72, CD74, CD79A, CD79B, CD86, CD8A, CD8B, CD9, CD93, CD96, CDA, CDC42EP2, CDCA7L, CDCP1, CDH1, CDH23, CDHR1, CDK14, CDK2AP1, CDKN1C, CEACAM4, CEBPA, CEBPD, CELA1, CENPK, CEP78, CERCAM, CES1, CFAP161, CFD, CFH, CFP, CHD7, CHL1, CHN2, CHPF, CHRFAM7A, CHRNA1, CHST12, CHST13, CHST15, CHST2, CHST8, CIITA, CIMAP1B, CIMAP2, CISH, CKAP4, CKB, CLCN4, CLDN5, CLEC10A, CLEC11A, CLEC12A, CLEC17A, CLEC1B, CLEC4A, CLEC4C, CLEC4D, CLEC4E, CLEC7A, CLIC2, CLIC3, CLIC4, CLIC5, CLMB, CLMN, CLSTN3, CLTCL1, CLU, CMC1, CMKLR1, CMTM5, CMTM8, CNFN, CNN3, CNR2, CNTLN, CNTNAP2, COBLL1, COCH, COL19A1, COL4A3, COL4A4, COL5A3, COL6A2, COL9A2, COL9A3, COLQ, COPZ2, CORO1C, CORO2B, CPA3, CPED1, CPM, CPNE2, CPNE5, CPNE7, CPPED1, CPVL, CR2, CREB5, CRHBP, CRIM1, CRIP2, CRIP3, CRISPLD2, CRTAM, CSF1R, CSF2RA, CSF2RB, CSF3R, CSGALNACT1, CST3, CST7, CSTA, CTBP2, CTDSPL, CTLA4, CTNND1, CTSB, CTSH, CTSL, CTSS, CTSW, CTSZ, CTTN, CTTNBP2NL, CUEDC1, CX3CR1, CXCL10, CXCL16, CXCL2, CXCL3, CXCL5, CXCL8, CXCR1, CXCR2, CXCR3, CXCR5, CXCR6, CXXC5, CYB561, CYB561A3, CYBB, CYBRD1, CYFIP1, CYP1B1, CYP27A1, CYP2F1, CYP2S1, CYTH3, CYTL1, DAB2, DAPK1, DAPP1, DBN1, DBNDD1, DENND2D, DENND5B, DEPTOR, DERL3, DGAT2, DGKA, DGKK, DHRS3, DHRS9, DKK2, DKK3, DLG3, DLG5, DMKN, DMTN, DMXL2, DNAH6, DNM3, DOCK5, DOCK9, DOK3, DOK7, DPF3, DPP4, DPY19L2, DPYSL2, DRAXIN, DRC2, DSC1, DSC2, DSEL, DSP, DST, DTHD1, DTNA, DTX3, DUSP16, DUSP3, DUSP4, DUSP6, DYNC2I2, DYSF, DYTN, E2F5, EAF2, EBF1, EBI3, ECRG4, EDA, EDAR, EEIG1, EFHD2, EFNB1, EGFL7, EGLN3, EHD2, ELAPOR1, ELL3, ELOVL4, ELOVL6, ELOVL7, EMILIN2, EMP1, ENDOD1, ENHO, ENKUR, ENPP4, ENPP5, EOMES, EPB41L2, EPB41L3, EPHA1, EPHX1, EPHX2, ERBB2, EREG, ERFE, ERN1, ESAM, ETS1, ETS2, ETV5, EVA1C, EVI5, F13A1, F2R, F2RL3, F5, FAAH2, FADS1, FADS2, FADS3, FAM110C, FAM111B, FAM124B, FAM153A, FAM169A, FAM171A1, FAM177B, FAM184A, FAM20C, FAM241B, FASLG, FAT4, FAXDC2, FBLN2, FBLN5, FBLN7, FBN2, FBXL16, FBXO10, FBXO2, FBXO32, FBXO6, FCAR, FCER1A, FCER1G, FCER2, FCGR1A, FCGR2A, FCGR2B, FCGR3A, FCGR3B, FCGRT, FCMR, FCN1, FCRL1, FCRL2, FCRL3, FCRL5, FCRL6, FCRLA, FCRLB, FERMT2, FES, FEZ1, FFAR3, FGD2, FGD4, FGFBP2, FGFR1, FGL2, FGR, FHIT, FHL1, FHL2, FHL3, FILIP1L, FKBP11, FLT3, FLT3LG, FLT4, FNBP1L, FOLR3, FOXP3, FPR1, FPR2, FRMD3, FRMD4B, FSCN1, FSD1, FSTL1, FXYD2, FXYD6, FZD2, G0S2, GAB2, GAL3ST4, GALC, GALM, GAPT, GAS1, GAS2L1, GAS2L3, GAS6, GAS7, GASK1B, GATA1, GATA2, GATA3, GBGT1, GBP5, GCA, GCOM1, GCSAM, GFI1, GFI1B, GFOD1, GFPT2, GHRL, GIMAP5, GIMAP6, GK, GK5, GLCCI1, GLIS3, GLT1D1, GLYATL2, GMPR, GNA15, GNAL, GNAZ, GNB4, GNG11, GNG2, GNG3, GNG7, GNGT2, GNLY, GNPTAB, GOLGA8N, GOLM1, GP1BA, GP9, GPA33, GPAT3, GPBAR1, GPM6A, GPR141, GPR146, GPR150, GPR162, GPR171, GPR174, GPR183, GPR68, GPR84, GPRASP1, GPRIN3, GPX1, GRAMD1C, GRAP, GRAP2, GRB10, GRHL1, GRIK4, GRIP1, GRK3, GRN, GSAP, GSN, GSTA1, GSTM3, GUCY1A1, GUCY1B1, GZMA, GZMB, GZMH, GZMK, GZMM, H1-0, H2AC6, H2BC11, H2BC17, H2BC9, H3C10, H3C7, HAAO, HAGHL, HAL, HAMP, HAPLN3, HAVCR2, HBEGF, HBG2, HBQ1, HCAR2, HCAR3, HCK, HDAC9, HEATR9, HEG1, HEMGN, HENMT1, HES1, HES4, HES6, HGD, HGF, HHEX, HIC1, HIP1, HIP1R, HK2, HK3, HKDC1, HLX, HMOX1, HNMT, HOMER2, HOMER3, HOOK1, HOPX, HOXB4, HP, HPCAL4, HPGD, HPSE, HRH2, HS3ST1, HSH2D, HSPA2, HTR6, HTR7, HVCN1, HYKK, ICAM1, ICAM4, ICOS, ID3, IFI30, IFITM1, IFITM2, IFITM3, IFNG, IFNGR2, IFNL1, IFNLR1, IGF2BP2, IGF2R, IGFBP2, IGFBP4, IGFBP7, IGL, IGLL5, IGSF22, IGSF6, IKZF2, IL12RB1, IL12RB2, IL13RA1, IL17RE, IL18, IL18R1, IL18RAP, IL1B, IL1R2, IL1RN, IL23A, IL23R, IL2RA, IL2RB, IL32, IL3RA, IL4I1, IL4R, IL5RA, IL6, IL6R, IL7, IL7R, IMPA2, INPP4B, IQCN, IQSEC2, IRAG1, IRAK3, IRF4, IRF8, ISM1, ITGA1, ITGA2, ITGA2B, ITGA6, ITGAD, ITGAM, ITGAX, ITGB3, ITGB5, ITK, ITM2A, ITPRIPL1, ITPRIPL2, JAKMIP1, JAKMIP2, JAM3, JAML, JCHAIN, JDP2, JUP, KANK1, KANK3, KCNA3, KCNC3, KCNE1, KCNE3, KCNG1, KCNH8, KCNJ15, KCNK12, KCNK13, KCNK6, KCNMB1, KCTD10, KCTD12, KHDRBS2, KIAA0513, KIAA0930, KIAA1217, KIF13A, KIF17, KIF19, KIF21A, KIF5C, KIFC3, KIR2DL1, KIR2DL3, KIR2DL4, KIR3DL1, KIR3DL2, KIR3DL3, KLF12, KLF4, KLF8, KLHL14, KLHL35, KLK1, KLRB1, KLRC1, KLRC2, KLRC3, KLRC4, KLRD1, KLRF1, KLRG1, KLRK1, KMO, KRT1, KRT72, KRT73, KRT81, KRT86, KYNU, L3MBTL4, LAG3, LAIR2, LAMA5, LAMC1, LARGE2, LAT, LAT2, LAX1, LAYN, LBH, LBX2, LCK, LCN10, LCN2, LCN8, LDB2, LDLRAD3, LDLRAP1, LEF1, LGALS1, LGALS12, LGALS2, LGALS3, LGALS3BP, LGALS9, LGALS9B, LGALS9C, LGALSL, LGR6, LHFPL2, LHFPL6, LILRA1, LILRA2, LILRA4, LILRA5, LILRA6, LILRB1, LILRB2, LILRB3, LILRB4, LIM2, LIME1, LIMS1, LIMS2, LIN7A, LIPN, LLGL2, LMNA, LMO2, LONRF3, LOXL3, LPCAT1, LPCAT2, LRATD2, LRIG1, LRMDA, LRP1, LRP1B, LRP3, LRRC25, LRRC26, LRRC43, LRRC70, LRRK1, LRRK2, LRRN3, LSR, LST1, LTA, LTB, LTBP1, LTBR, LTC4S, LTK, LURAP1L, LY6G6F, LY86, LY9, LY96, LYAR, LYPD2, LYZ, MACROD2, MAF, MAFB, MAL, MAOB, MAP1A, MAP3K7CL, MARCKS, MARCO, MARVELD1, MAST4, MATK, MATN2, MBOAT1, MC1R, MCEMP1, MCOLN2, MCTP1, MCTP2, ME1, MEF2C, MEFV, MEIS1, MEOX1, METRN, METTL24, MFAP3L, MFSD2B, MGAM, MGLL, MGST1, MGST2, MICAL3, MILR1, MITF, MLC1, MLLT3, MMD, MMP17, MMP23B, MMP28, MMRN1, MNDA, MOB1B, MOB3B, MORN3, MPEG1, MPIG6B, MPL, MPP1, MPPED2, MRC1, MS4A1, MS4A14, MS4A4A, MS4A4E, MS4A6A, MS4A7, MSRB1, MT1F, MT3, MTMR11, MTURN, MTUS1, MXRA7, MXRA8, MYBL1, MYC, MYCL, MYCT1, MYL4, MYL9, MYLK, MYO1B, MYO1C, MYO1D, MYO1E, MYO6, MYO7B, MYOF, MYOM2, MZB1, N4BP3, NACC2, NAGA, NAV1, NCALD, NCAM1, NCF2, NCOR2, NCR1, NCR3, NDRG2, NDST1, NECTIN2, NEFL, NEGR1, NEIL1, NELL2, NEO1, NETO1, NEXN, NFAM1, NFATC2, NFE2, NFIL3, NIBAN3, NID1, NIPAL4, NKG7, NLRC3, NLRC4, NLRP12, NLRP2, NLRP3, NLRP6, NMT2, NMUR1, NOD2, NOG, NOS3, NOSIP, NOTCH1, NPC1, NPDC1, NPL, NPR3, NR1D1, NR3C2, NR6A1, NRCAM, NREP, NRG1, NRGN, NRN1, NSG1, NT5E, NT5M, NTN4, NXPH4, OAF, ODF2L, OLFM1, OLFM2, OLIG1, OLR1, OPTN, OSBPL10, OSBPL5, OSCAR, OTUD1, OXNAD1, OXTR, P2RX1, P2RX5, P2RY1, P2RY10, P2RY11, P2RY12, P2RY13, P2RY14, P2RY6, P3H4, PABIR3, PADI2, PADI4, PAK1, PALLD, PALM2AKAP2, PAM, PAPSS2, PAQR7, PARM1, PARVB, PASK, PATJ, PAWR, PAX5, PBX1, PBX4, PCDH1, PCDH9, PCSK1N, PCSK5, PDCD1, PDE3B, PDE5A, PDE6G, PDE7B, PDE9A, PDGFA, PDGFC, PDGFD, PDGFRA, PDGFRB, PDK4, PDLIM1, PDZD4, PDZK1IP1, PEA15, PEAK1, PEAR1, PEG10, PERP, PF4, PF4V1, PFKFB4, PGRMC1, PHACTR1, PHETA1, PHETA2, PHLDA1, PHLDA2, PHLDB2, PI16, PID1, PIK3C2B, PIK3IP1, PIK3R6, PILRA, PIP5K1B, PITPNM2, PKHD1L1, PKIA, PKIB, PKIG, PKP2, PLA1A, PLA2G6, PLA2G7, PLAAT1, PLAAT3, PLAAT4, PLAUR, PLB1, PLBD1, PLCB1, PLCG1, PLCG2, PLCH2, PLCL1, PLD4, PLEKHA7, PLEKHB1, PLEKHF1, PLEKHF2, PLEKHG1, PLEKHG3, PLPP1, PLPP5, PLPPR2, PLXDC1, PLXDC2, PLXNB2, PLXND1, PMEPA1, PMP22, PNOC, PODN, PON2, POU2AF1, PPBP, PPM1L, PPP1R14A, PPP1R3F, PPP2R2B, PRAM1, PRCD, PRCP, PRDM1, PRF1, PRICKLE1, PRKAR2B, PRKCA, PRKCH, PRKCQ, PRLR, PROCR, PROK2, PROM1, PROS1, PRR5, PRR5L, PRRG4, PRRT1, PRSS22, PRSS23, PRSS35, PRSS57, PSAT1, PTAFR, PTCH1, PTCRA, PTGDR, PTGDR2, PTGDS, PTGIR, PTGS1, PTGS2, PTK6, PTP4A3, PTPN12, PTPN13, PTPN4, PTPRB, PTPRCAP, PTPRK, PTPRO, PTX3, PVRIG, PXN, PYGL, PYHIN1, PYROXD2, QPCT, QRSL1, RAB13, RAB27B, RAB30, RAB31, RAB32, RAB34, RAB3D, RAB6B, RADX, RALGPS2, RAMP1, RARG, RASA4, RASD1, RASGEF1A, RASGRF2, RASGRP1, RASGRP3, RASGRP4, RASSF4, RBM47, RBP7, RCAN3, RCN3, REG4, RETN, RGL4, RGMB, RGS17, RGS18, RGS2, RGS3, RGS6, RGS7, RGS9, RHEBL1, RHEX, RHOBTB3, RHOC, RHOH, RHPN1, RIC3, RILPL1, RIN2, RIPOR3, RNASE2, RNASE6, RND1, RNF11, RNF130, RNF144B, RNF157, RORA, RORC, RPGRIP1, RPH3A, RPL39L, RRAD, RRAS2, RRM2, RTKN, RTKN2, RTN1, RUBCNL, RUNX2, RUNX3, RUSC2, RXRA, S100A11, S100A12, S100A8, S100A9, S100B, S100P, S100Z, S1PR1, S1PR3, S1PR5, SAMD3, SAMHD1, SARDH, SASH1, SBK1, SCARF1, SCD5, SCIMP, SCML1, SCML4, SCN1B, SCN3A, SCN9A, SCT, SDC4, SDK2, SDS, SDSL, SEC14L2, SEC14L5, SECTM1, SEL1L3, SELENOM, SELP, SEMA4A, SEMA4B, SEMA4C, SERINC5, SERPINA1, SERPINB2, SERPINE2, SERPINF1, SERPINF2, SERPING1, SESTD1, SETBP1, SEZ6L, SFRP5, SGMS2, SH2B2, SH2D1A, SH2D1B, SH2D2A, SH3BGRL2, SH3BP4, SH3RF1, SH3YL1, SHISAL2A, SHROOM1, SHTN1, SIGLEC10, SIGLEC14, SIGLEC6, SIGLEC7, SIGLEC9, SIPA1L3, SIRPA, SIRPB1, SIRPB2, SIRPG, SIT1, SKAP1, SLA2, SLAMF1, SLAMF6, SLAMF7, SLC11A1, SLC15A3, SLC16A10, SLC18A2, SLC1A7, SLC22A15, SLC22A17, SLC24A4, SLC25A23, SLC25A4, SLC27A3, SLC2A5, SLC2A6, SLC31A2, SLC35D3, SLC37A2, SLC38A11, SLC40A1, SLC41A1, SLC41A2, SLC43A2, SLC45A3, SLC46A2, SLC4A10, SLC4A3, SLC4A4, SLC7A7, SLC8A1, SLC8A3, SLC9A7, SLCO4C1, SLFN12L, SLFN13, SLFN14, SLFN5, SMARCD3, SMCO4, SMIM24, SMIM3, SMIM5, SMKR1, SMOX, SMPD3, SMPDL3A, SNCA, SNN, SNPH, SNTB2, SNX22, SOBP, SOCS2, SORT1, SPARC, SPATS2L, SPDYC, SPECC1, SPHK1, SPI1, SPIB, SPINT1, SPINT2, SPN, SPOCD1, SPOCK2, SPON1, SPON2, SPRY1, SPRY2, SPTSSB, SPX, SRGAP3, SSPN, ST14, ST18, ST3GAL6, ST6GALNAC1, ST6GALNAC3, ST8SIA1, ST8SIA6, STAB1, STAC3, STAG3, STAP1, STARD8, STAT4, STEAP4, STK33, STMN3, STOM, STON2, STRBP, STRN4, SULF2, SULT1A1, SULT1B1, SUPT3H, SUSD3, SUSD4, SWAP70, SYK, SYN3, SYNE1, SYNE2, SYNPO, SYT17, SYTL2, SYTL3, SYTL4, TAL1, TASL, TBC1D12, TBC1D19, TBC1D31, TBC1D4, TBC1D8, TBC1D9, TBKBP1, TBX21, TBXAS1, TC2N, TCEA3, TCEAL9, TCF4, TCF7, TCF7L2, TCL1A, TCL1B, TCN2, TCTN1, TDRKH, TDRP, TEAD2, TESC, TESPA1, TEX9, TFDP2, TFEC, TFPI, TGFA, TGFB1I1, TGFBI, TGFBR1, TGFBR3, TGFBR3L, THBS1, THEM5, THEMIS, THEMIS2, THRB, TIAM1, TIE1, TIFAB, TIGIT, TIMP2, TIMP3, TKTL1, TLE1, TLR10, TLR2, TLR4, TLR5, TLR8, TLR9, TM6SF1, TMCC2, TMEM140, TMEM150B, TMEM156, TMEM170B, TMEM171, TMEM176A, TMEM176B, TMEM204, TMEM229B, TMEM40, TMEM8B, TMEM91, TMIGD2, TMT1A, TNF, TNFAIP2, TNFAIP6, TNFRSF10C, TNFRSF11A, TNFRSF13B, TNFRSF13C, TNFRSF17, TNFRSF18, TNFRSF25, TNFRSF4, TNFRSF8, TNFRSF9, TNFSF13, TNFSF13B, TNFSF14, TNFSF4, TNIK, TNIP3, TNNC2, TNNI2, TNS1, TNS3, TOGARAM2, TOP6BL, TOR4A, TOX, TP53I3, TPBG, TPD52, TPM1, TPPP3, TPRG1, TPST1, TPST2, TRABD2A, TRAF1, TRAPPC3L, TRAT1, TREM1, TREML1, TREML2, TRIB1, TRIM40, TRIM58, TRIO, TRPM2, TSC22D1, TSEN54, TSHZ2, TSPAN13, TSPAN15, TSPAN18, TSPAN2, TSPAN3, TSPAN33, TSPAN9, TSPOAP1, TST, TTC16, TTC22, TTC24, TTC38, TTC7B, TTN, TTYH3, TUBA8, TUBB1, TUBB6, TXK, TYMP, TYMS, TYROBP, UAP1, UBASH3A, UBE2E2, UBTD1, UBXN10, UCK2, UGT8, UNG, UPK3A, USP28, USP6NL, UTF1, UTS2, VANGL1, VASH1, VAV2, VCAN, VDR, VEGFA, VENTX, VEPH1, VIL1, VIPR1, VIPR2, VPREB3, VSIG1, VSTM1, VWF, WASF3, WDFY3, WDFY4, WDR86, WHRN, WLS, WNT7A, XCL1, XCL2, XK, XPNPEP2, YES1, YPEL1, ZAP70, ZBP1, ZBTB16, ZBTB46, ZC3H12D, ZCCHC14, ZDHHC1, ZDHHC19, ZEB1, ZFHX3, ZFYVE28, ZG16B, ZMAT4, ZNF185, ZNF365, ZNF366, ZNF385A, ZNF385D, ZNF467, ZNF503, ZNF563, ZNF595, ZNF600, ZNF608, ZNF660, ZNF683, ZNF703, ZNF793, ZNF804A, ZNF831, ZNF860
Column: NIHMS1525543-supplement-3.xlsx-2c-Supplementary_Table_2c_PBMC_signature_matrix_5_PBMCs_derived_from_10x_Chromium_v2_5_kit_related_to_Figure_2e_and_Supplementary_Figures_1_and_2a-c
Caption: obtained from a patient with non-small cell lung cancer (NSCLC) using 10x Genomics Chromium v**2**

Genes (714): ABCA1, ACACA, ACSM3, ACSS2, ACTG2, ACTN1, ACVR1C, ADAM28, ADAMTS6, ADAP1, ADAP2, ADGRG5, ADGRL1, ADTRP, AFF2, AFMID, AGAP9, AHNAK, AIF1, AIM2, AK5, AKAP12, AKIP1, AKR1C1, AKR1C2, AKR1C3, ALDH2, ALOX5, ANK1, ANKAR, ANKRD33B, ANKRD55, ANXA1, AOAH, APOBEC3H, ARHGAP24, ARHGAP26, ARHGAP44, ARHGEF26, ARL11, ARMCX2, ASCL2, ATF5, ATP10A, ATP8B2, ATP9A, AUTS2, BANK1, BASP1, BCL11A, BCL7A, BCL9L, BCORL1, BEX5, BLK, BLNK, BTBD8, BTK, BTNL9, BTRC, C1orf21, CA14, CA8, CAPN2, CARNS1, CAV1, CBFA2T3, CCDC106, CCDC126, CCDC50, CCL17, CCL3, CCL3L3, CCL4, CCL4L2, CCL5, CCNA2, CCND2, CCR4, CCR5, CD160, CD180, CD19, CD200R1, CD22, CD226, CD24, CD4, CD40, CD40LG, CD5, CD80, CD83, CD86, CD8A, CD8B, CD96, CDCA7L, CDH24, CDHR3, CDK14, CDO1, CEBPA, CEBPD, CELSR1, CEP128, CEP55, CES4A, CFAP251, CFAP73, CFP, CHDH, CHGB, CHRNA5, CHST15, CHST2, CIITA, CISH, CLDND2, CLEC2B, CLEC7A, CLIC3, CLIC4, CLIP2, CLMP, CMC1, CMTM8, CNIH2, CNNM2, CNR2, CNTNAP2, COL6A1, CPNE7, CPNE8, CRACD, CRB3, CRIM1, CRIP2, CRTAM, CRYL1, CSF1, CSGALNACT1, CST7, CTLA4, CTSH, CTSL, CTSW, CTTN, CXCL13, CXCR3, CXCR6, CYB5D1, CYBB, CYRIA, DACT1, DENND3, DENND5B, DEPDC4, DGKG, DHRS11, DHRS9, DHX58, DMD, DNAH7, DNAJA4, DNAJC1, DOK7, DPP4, DRC10, DTHD1, DUSP16, DYNC2H1, DYNC2LI1, E2F5, EAF2, EBF1, EIF4E3, EMILIN2, ENC1, ENPP1, ENPP3, ENPP4, EOMES, EPB41L2, EPHB1, EPOP, EPS8L2, ERICH5, ETS2, ETV1, EVA1B, EVA1C, EXPH5, F2R, FADS3, FAH, FAM110C, FAM229B, FANK1, FASLG, FBLN7, FBP1, FBXO10, FBXO15, FBXO2, FBXO27, FCER2, FCGR2B, FCGR3A, FCRL1, FCRL2, FCRL5, FCRL6, FCRLA, FES, FGD2, FGD6, FGFBP2, FHL1, FLNA, FNIP2, FOLR2, FOXB1, FOXP3, FRMD4A, FUT7, FXYD6, FZD6, GABARAPL1, GABBR1, GADD45A, GADD45G, GALNT11, GAPT, GAS7, GATM, GBP3, GCNT4, GDF10, GDF9, GID4, GIMAP1, GIMAP4, GIMAP5, GIMAP7, GIMAP8, GLIS1, GNA15, GNAQ, GNG8, GNLY, GPR160, GPR171, GPR34, GPT2, GRAMD1C, GRAMD2B, GRK3, GSN, GZMA, GZMB, GZMH, GZMK, GZMM, HACD1, HACD4, HAL, HAPLN3, HAVCR2, HBA1, HDAC9, HEMK2, HES4, HEY1, HHAT, HHEX, HMOX1, HOOK1, HOXA3, HOXB2, HPGD, HTR3A, HVCN1, ICA1, ICOS, ID1, IFI30, IFNG, IFNGR2, IFT70A, IGF1R, IGF2BP3, IGLL1, IL1R2, IL1RAP, IL2, IL21, IL23R, IL2RA, IL4, IL40, IL4I1, IL6R, IL6ST, IL7, ILDR1, INHBB, INKA1, INPP4A, INTS7, IQCE, IRF5, IRF8, IRX3, ISYNA1, ITGA2, ITGA6, ITGB7, ITIH1, ITPRIPL1, ITPRIPL2, JAKMIP1, JAML, JCHAIN, JDP2, KBTBD11, KCNG1, KCNH8, KCNJ6, KCNK15, KCNK5, KCNMA1, KCNMB3, KCNMB4, KCNQ1, KDM1B, KERA, KIAA1549L, KIAA1671, KIF21A, KIFC1, KIFC3, KLHL14, KLHL3, KLHL35, KLRC1, KLRD1, KLRF1, KLRG1, KLRK1, KMO, KSR2, KYNU, LAG3, LAIR2, LAT2, LAYN, LEF1, LEP, LGALS3, LGALS3BP, LGMN, LHFPL2, LHFPL6, LILRB1, LIMS2, LMO2, LPL, LRFN2, LRP8, LRRK1, LRRK2, LY6G5C, LY86, LYL1, LYN, LYPD6B, MACROD2, MACROH2A2, MAF, MAGEH1, MAL, MALL, MAML2, MAMSTR, MAN1A1, MAPK10, MATK, MBOAT1, MBOAT2, MCC, MCF2L2, MCTP1, MED12L, MEF2C, MEGF8, MEOX1, MGLL, MME, MMEL1, MMP23B, MNMIP1, MPP1, MRC1, MRTFB, MS4A1, MS4A7, MSRB2, MT1E, MTCL2, MUC16, MYADM, MYB, MYO1D, MYO1E, MYO1F, MYOF, MYOM2, NAPSA, NAT14, NBL1, NCDN, NCR1, NEBL, NEFH, NEIL1, NEK3, NEK6, NELL2, NETO2, NKG7, NLRP11, NLRP4, NOD2, NOL4L, NPDC1, NR2F6, NRIP3, NRP1, NSG1, NTF3, NUDT17, OASL, OGN, OLFM2, OSBPL10, OTULINL, OXNAD1, P3H4, PACSIN1, PAGE5, PAK3, PALM2AKAP2, PAM, PARM1, PARP3, PAX5, PCBP3, PCBP4, PCDH9, PCDHGA10, PCDHGA6, PCDHGB6, PCDHGB7, PCSK1N, PDCD1, PDE3B, PDE4A, PDE7B, PDE9A, PEA15, PECAM1, PFN2, PGAP1, PHC1, PHEX, PHLDA2, PIEZO1, PIK3R5, PIP4P2, PKD2, PKHD1L1, PKIG, PLAAT3, PLAAT4, PLCH2, PLCXD2, PLEKHF1, PLEKHG7, PMEPA1, PNOC, POFUT3, POLD2, PORCN, PPP1R3F, PRCD, PRDM1, PRDM16, PREX1, PRF1, PRKCE, PRKCH, PROC, PRR5L, PSTPIP1, PTAFR, PTGDR, PTMS, PTPN13, PTPRK, PVALB, PXN, PYHIN1, QPCT, RAB15, RAB27B, RAB31, RAB33A, RAB38, RAI2, RALGPS2, RAPGEF5, RASGRF1, RASGRP3, RASL11A, RDH10, RGS13, RGS4, RHEX, RHOBTB2, RHPN1, RMI2, RPL3L, RTKN2, RTL6, RUBCNL, RYR1, S100Z, S1PR5, SALL4, SAMD3, SAPCD2, SARDH, SATB1, SCD, SCGB3A1, SCIMP, SCLY, SDC4, SELENOP, SERINC5, SERP2, SERPINA9, SESN1, SESTD1, SETBP1, SGO1, SH2B2, SH2D1A, SH3BGRL2, SH3RF1, SHISA8, SHTN1, SIRPB1, SKI, SLAMF7, SLC15A3, SLC1A4, SLC22A17, SLC2A5, SLC30A4, SLC31A2, SLC40A1, SLC47A1, SLC7A10, SLC7A7, SLC9A7, SLC9A9, SLFN12L, SMAD1, SMCO4, SMIM14, SMIM24, SMIM43, SMPD3, SNPH, SNTA1, SNX22, SOBP, SOCS3, SOX9, SPAG5, SPATS2L, SPI1, SPIB, SPIN3, SPINK2, SPNS3, SPOCK2, SPON1, SPON2, SPRY2, SPSB1, SPTBN1, SPTSSB, SSBP2, ST14, ST8SIA1, STAP1, STING1, STK33, STOM, STX7, SUPT3H, SV2A, SWAP70, SYBU, SYK, SYT17, SYTL2, TACSTD2, TBC1D25, TBC1D31, TBC1D4, TBC1D8, TBXAS1, TC2N, TCF23, TCL1A, TEAD1, TEC, TEX9, TGFBR3, TGIF1, THEMIS, TIAM1, TIMD4, TIMP1, TIMP2, TJP2, TLCD5, TLR1, TLR10, TLR6, TMBIM1, TMED8, TMEM108, TMEM38A, TMEM94, TMIGD2, TMT1A, TNFRSF13C, TNFRSF17, TNFRSF18, TNFRSF1A, TNFRSF25, TNFRSF4, TNFRSF9, TNFSF12, TNFSF9, TNIP3, TNS4, TOX2, TP73, TRAT1, TRIB1, TRIP10, TSC22D1, TSHR, TSHZ1, TSPAN13, TSPAN33, TSPAN5, TTC22, TTLL12, TTYH1, TUBG2, UGT2B17, USP31, USP6NL, VAV2, VCAM1, VIPR2, VPREB3, VSIR, VSTM2B, WDFY4, WHRN, WNK2, XCL1, XCL2, XPR1, XXYLT1, ZBED2, ZBTB39, ZCCHC14, ZDHHC14, ZFPM1, ZG16B, ZNF135, ZNF296, ZNF304, ZNF423, ZNF438, ZNF496, ZNF532, ZNF585A, ZNF594, ZNF608, ZNF670, ZNF683, ZNF860, ZNF880, ZNRF1
Column: NIHMS1525543-supplement-3.xlsx-2d-Supplementary_Table_2d_Follicular_lymphoma_signature_matrix_derived_from_10x_Chromium_v2_3_kit_related_to_Supplementary_Figs_2a-c_11d-e_and_14
Caption: obtained from a patient with non-small cell lung cancer (NSCLC) using 10x Genomics Chromium v**2**

Genes (882): ABCB1, ABCD4, ABCG1, ABCG2, ABHD11, ABI3, ABLIM3, ACAP1, ACE, ACKR1, ACTA2, ACVRL1, ACY1, ADAM12, ADAM15, ADAM8, ADAMTS1, ADAMTS12, ADAMTS5, ADAMTS6, ADAP2, ADCY4, ADGRF5, ADGRL2, ADGRL4, ADPRH, AEBP1, AFAP1L1, AHCY, AIF1, AIF1L, AKAP1, ALCAM, ALKBH2, ALOX5, ALOX5AP, ANGEL1, ANGPT2, ANGPTL2, ANO2, ANTXR1, AOAH, AP1M2, APLNR, APOBR, APOL3, APOLD1, APP, AQP1, ARAP3, ARGLU1, ARHGAP15, ARHGAP18, ARHGAP23, ARHGAP29, ARHGAP30, ARHGAP31, ARHGAP4, ARHGAP45, ARHGAP6, ARHGAP9, ARHGEF10, ARHGEF15, ARHGEF3, ARHGEF35, ARL15, ARRB1, ARRB2, ARRDC3, ASRGL1, ATOH8, ATP11C, AURKA, B3GNT9, BAALC, BCL6B, BEND7, BGN, BICC1, BICDL1, BIN2, BIRC5, BMP6, BMPR2, BNC2, BNIP3, BRCC3, BTBD3, C19orf33, C1QB, C1QC, C1QTNF5, C1orf115, C1orf162, C1orf54, C2CD4B, C3AR1, C3orf52, C5AR1, C7, CALCRL, CAMSAP3, CAPN1, CARD16, CARD6, CARD8, CASP10, CAV1, CAV2, CAVIN1, CAVIN2, CBLC, CBS, CCDC121, CCDC50, CCDC51, CCDC69, CCDC80, CCDC82, CCL14, CCL18, CCL21, CCL5, CCNB1, CCNL2, CCT3, CCT5, CD163, CD200, CD207, CD22, CD248, CD300LF, CD33, CD34, CD36, CD37, CD4, CD40, CD5, CD53, CD59, CD68, CD84, CD93, CDA, CDC50B, CDCA5, CDCA7L, CDH1, CDH11, CDH26, CDH5, CDK1, CDK17, CDKL1, CDKN3, CEMIP2, CENPF, CEP68, CHN1, CHSY1, CKS1B, CLDN11, CLDN4, CLEC14A, CLEC1A, CLEC7A, CLIC2, CLIP3, CMBL, CNKSR1, CNKSR3, CNRIP1, CNTNAP3, CNTNAP3B, COL12A1, COL14A1, COL16A1, COL1A1, COL1A2, COL23A1, COL3A1, COL4A1, COL4A2, COL5A1, COL5A2, COL6A1, COL6A2, COL6A3, COL8A1, COLEC12, CPT1C, CRACDL, CRIM1, CRIP2, CRISPLD2, CRYBG3, CSF1R, CSF2RA, CSF2RB, CSF3, CSF3R, CTLA4, CTTNBP2NL, CXADR, CXCR4, CYB5D2, CYBB, CYFIP2, CYGB, CYSLTR1, CYTH4, CYTIP, CYTL1, CYYR1, DACH1, DCHS1, DCN, DDR1, DDR2, DEPDC1B, DEPP1, DGKH, DHCR24, DIPK1B, DIPK2B, DKK3, DLC1, DLGAP5, DLL1, DLL4, DMKN, DMTN, DNAJC18, DNAJC9, DNASE1L1, DNASE1L3, DNM3, DOC2B, DOCK10, DOCK2, DOCK4, DOCK6, DOCK8, DOCK9, DOK2, DOK3, DRC11, DSG2, DSP, DUSP6, DYSF, EBF1, ECE2, ECM1, ECSCR, ECT2, EDN1, EDNRB, EFNB2, EFS, EHD4, EHF, ELF3, ELK3, EMCN, EMID1, EMP1, ENC1, ENG, ENPP2, EOGT, EPAS1, EPB41L3, EPB41L4A, EPHA4, EPHB4, EPS8L1, EPS8L2, ERBB2, ERBB3, ERG, ERG28, ERI2, ESAM, ESRP1, ESRP2, ETS1, ETS2, EVA1C, EXOC3L2, EXOC6, F13A1, F2RL2, F2RL3, F8, FAM114A2, FAM124A, FAM13C, FAM171A1, FAM171B, FAM43A, FAR2, FAT4, FBLN1, FBLN2, FBN1, FBXL7, FCER1G, FCGR2C, FCGR3A, FCN3, FEN1, FEZ2, FGD2, FGD3, FGD5, FGR, FKBP1A, FLI1, FLNB, FLNC, FLT1, FLT4, FLVCR1, FMNL1, FN1, FNDC1, FOLR2, FOXC1, FPR1, FPR3, FSTL1, FUT1, FUT2, FYB1, FZD4, GAB3, GALNT18, GARRE1, GAS7, GCNT2, GDF15, GFOD1, GFOD2, GIMAP4, GIMAP5, GIMAP6, GIMAP7, GIMAP8, GIPC2, GIPC3, GJA4, GJC1, GNA14, GNAI2, GNG11, GPIHBP1, GPM6A, GPR132, GPR183, GPR4, GPRC5B, GPRIN3, GRAP2, GRB10, GRB7, GRHL2, GRK5, GRPEL2, GUCY1A1, GXYLT2, H2BC5, HAVCR2, HCK, HCLS1, HDAC7, HDGF, HECW2, HES1, HHEX, HK2, HLX, HMMR, HRH1, HSD11B1, HSPA12B, HSPD1, HSPG2, HTRA3, HYAL1, HYAL2, ICA1, ICAM2, ICAM3, ID3, IFI30, IGFBP7, IL10RA, IL18BP, IL1B, IL2RG, IL33, IL3RA, ILF2, INHBB, INSR, IPO11, IQCJ-SCHIP1, ISLR, ITGA11, ITGA5, ITGA9, ITGAL, ITGAM, ITGAX, ITGB2, ITGB7, ITM2A, ITPRIP, JAG2, JAM2, JAM3, JAML, JCAD, JPH1, JPT1, KALRN, KANK2, KCNAB2, KCNJ2, KCNN2, KCNN3, KCNS3, KDF1, KDR, KIAA1958, KIF18A, KIF21B, KIF26B, KIF4A, KIRREL1, KLHL12, KLHL3, KLHL4, KNSTRN, KRT8, KRTCAP3, LAIR1, LAMA2, LAMA5, LAMB3, LAPTM5, LAYN, LCP1, LCP2, LDB2, LEPR, LHFPL6, LILRB1, LILRB2, LILRB3, LILRB4, LIMS2, LMO2, LMOD1, LPAR1, LRCH1, LRMDA, LRP1, LRRC32, LRRC49, LRRC70, LRRC8C, LSP1, LSR, LST1, LTB, LTBP2, LUM, LUZP1, LYVE1, LYZ, MAFB, MAGI1, MAL2, MANSC1, MAP3K3, MAP3K6, MAP4K1, MAPK11, MAPK13, MAPK3, MARVELD2, MAST4, MCAM, MCF2L, MCTP1, MECOM, MEF2A, MEF2C, MELK, MFAP3, MFAP4, MFNG, MGAT4A, MGP, MICAL2, MIS18A, MLKL, MMP1, MMP14, MMP2, MMRN1, MMRN2, MPDZ, MPEG1, MRPL24, MRPL3, MRTFB, MS4A6A, MSR1, MUC5B, MXRA5, MXRA8, MYCT1, MYL9, MYLK, MYO15B, MYO1F, MYO1G, MYO7A, NAALADL1, NAV2, NAXE, NCAM2, NCAPG, NCF4, NCKAP1L, NCOR2, NDUFS6, NEDD4L, NEDD9, NEK2, NEK3, NELL2, NES, NFAM1, NFKBID, NID2, NIPSNAP1, NLN, NLRP3, NOS3, NOSTRIN, NOTCH4, NPDC1, NPR3, NR5A2, NRN1, NRP1, NTM, OLFML1, OLFML2A, OLFML2B, OLFML3, OLR1, P2RY2, PALD1, PALM2AKAP2, PALMD, PARVB, PARVG, PATJ, PCBD1, PCCB, PCDH1, PCDHGB7, PCOLCE, PDCD2L, PDE2A, PDE7B, PDGFB, PDLIM1, PDZRN3, PEA15, PEAR1, PECAM1, PGAM5, PGM5, PHACTR2, PHB1, PIEZO1, PIK3AP1, PIK3C2A, PIK3C2B, PIK3R3, PIK3R5, PIK3R6, PILRA, PITPNM2, PKN3, PLA1A, PLCB1, PLCB2, PLCB4, PLCG1, PLEK, PLEKHG1, PLEKHG5, PLEKHO2, PLN, PLPP1, PLPP2, PLXNA2, PM20D2, PODN, PODXL, POLD2, POLDIP2, PPARGC1B, PPM1F, PPP2R5B, PRCP, PRDM5, PRELP, PREX2, PRICKLE4, PRKAA2, PRKCB, PRKCE, PRKCH, PROCR, PROX1, PRRG1, PRRX1, PRSS16, PSAT1, PTGER4, PTPN3, PTPN6, PTPN7, PTPRB, PTPRC, PTPRD, PTPRF, PTPRM, PTPRN2, PXN, RAB25, RACGAP1, RALGAPA2, RAMP2, RAMP3, RAPGEF3, RAPGEF4, RAPGEF5, RASAL2, RASGRP1, RASGRP3, RASGRP4, RASIP1, RBMS2, RBP5, RBP7, RBPMS2, RCAN1, RDX, REEP1, RELL1, RELN, RFK, RFLNB, RGCC, RGL1, RGS1, RGS3, RHOH, RHOJ, RIMKLB, RIPOR2, RMI2, RNASE1, RNASE6, RNF122, RNF166, ROBO3, ROBO4, RPGR, RPS6KA2, RRM2, RUBCNL, RUNX3, S100A14, S1PR1, SAMSN1, SASH1, SCAMP5, SCARF1, SCGB1A1, SCRN1, SDC1, SDC2, SEC14L1, SELENOI, SELENON, SELP, SELPLG, SEMA3F, SEMA4D, SEMA5A, SEMA6A, SERPINF1, SFRP2, SFTPA2, SFTPB, SGO1, SH2B3, SH2D3C, SH3BGRL2, SH3BP5, SH3PXD2A, SH3PXD2B, SHANK2, SHANK3, SHC2, SHE, SHMT1, SHROOM4, SHTN1, SIGLEC1, SIGLEC9, SIN3B, SIRPB2, SKA3, SLA, SLAMF1, SLC11A1, SLC25A10, SLC25A4, SLC25A5, SLC35G2, SLCO2A1, SLCO2B1, SLIT3, SMAD1, SNCG, SNRK, SOCS2, SOD3, SORBS2, SOX17, SOX7, SOX9, SPARCL1, SPINT1, SPINT2, SPN, SPNS2, SPOCK2, SPON1, SPRY4, SPTBN1, SPTLC2, SRPX, SRPX2, ST14, ST6GALNAC3, STAB1, STARD13, STARD8, STC2, STK10, STK32B, STOM, STRBP, SULF1, SULT1A4, SULT1C4, SWAP70, SYBU, SYNPO, SYT15, TACC1, TACSTD2, TAGAP, TAL1, TAMALIN, TANC1, TBXA2R, TBXAS1, TCF15, TCF4, TCN2, TEAD4, TEK, TESPA1, TGFA, TGFBR2, TGFBR3, TGM2, THBD, THBS2, THBS3, THEMIS2, THSD1, THSD7A, THY1, TIE1, TIMP1, TIMP2, TINAGL1, TIPE1, TJP2, TKT, TLCD1, TLL1, TLR4, TM4SF1, TM4SF18, TM6SF1, TMC7, TMC8, TMCC3, TMEM106A, TMEM106C, TMEM204, TMEM254, TMEM255B, TMEM273, TMEM41A, TMEM44, TMEM88, TMEM97, TMOD2, TMTC1, TNFAIP1, TNFSF13B, TNS2, TOM1L1, TOP2A, TOP6BL, TPD52, TRAF1, TROAP, TSPAN12, TSPAN15, TSPAN18, TSPAN7, TTC21A, TYMS, TYROBP, TYSND1, UACA, UBE2T, UCP2, ULBP2, UMPS, VAMP3, VASH1, VAV1, VCAN, VSIG4, VWA1, VWF, WFDC2, WIPF1, WWC1, ZAP70, ZBTB46, ZCCHC24, ZDHHC14, ZFPM2, ZMYND19, ZNF160, ZNF423, ZNF503, ZNF608, ZNF677, ZNF792, ZWINT
Column: NIHMS1525543-supplement-3.xlsx-2l-Supplementary_Table_2k_NSCLC_cell_subset_signature_matrix_derived_from_bulk_RNA-seq_SMART-Seq2_related_to_Fig_3g_5d-f_Supplementary_Fig_13c-f
Caption: obtained from a patient with non-small cell lung cancer (NSCLC) using 10x Genomics Chromium v**2**

Paper: PMC6610714 (part 2 of 2)
